Paper: PMC13511760
Gene lists read by software from the paper's tables and supplementary files (Rummagene). Names were converted to human gene symbols, whatever the organism studied; row order is not kept.

Column: v1.xml-Table_2-Gene; v1.xml-Table_3-Gene; v1.xml-Table_7-Unnamed_0
Genes (5): FTO, YTHDF1, METTL3, ALKBH5, METTL14
